Paper: PMC9048253
Gene lists read by software from the paper's tables and supplementary files (Rummagene). Names were converted to human gene symbols, whatever the organism studied; row order is not kept.

Column: RA-010-C9RA09831C.nxml--Bonds; RA-010-C9RA09831C.nxml--DFT_1
Caption: The details crystal structure parameters of the endo thiophene-2-carbohydrazide isomer were illustrated in **Table 2**  XRD-exp. bond lengths (Å) and angles (°) compared to the DFT-calculatedC1N1C4N2H1AC5C3C2H2AH2B
Genes (5): C3 C2 C5 C4A PSMD1

Column: RA-010-C9RA09831C.nxml--Unnamed_8
Genes (6): C5 C3 C4A H1-1 H2BC21 C2
